Gene lists read by software from the paper's tables and supplementary files (Rummagene). Names were converted to human gene symbols, whatever the organism studied; row order is not kept.

Genes (1079): KLC4, NRBF2, OR5B3, ADCYAP1, DEFB121, ZNF730, FCER1G, PPIL6, H2BC15, NOP53, SLC38A6, PRB4, RNASEH2A, ENPP2, SLC39A4, OR56A3, ERBIN, BICDL2, MEPE, PCDHA8, TPSG1, EEF1E1, MLF1, TUBA4A, NPIPB15, DOCK8, LXN, KRTAP19-3, PCDHA5, LMAN1, SLX9, FGFR4, CDY2A, MMP13, SLC4A5, DDX21, COQ5, ACVR2A, MT1X, WFDC5, PPCDC, ARHGAP12, RGL3, KRTAP3-3, OAZ3, PGC, DCHS2, MRPL2, IFNA17, DDX19A, SLC5A4, GK2, DBNDD1, FAM13C, MRTO4, PEX19, F13B, WDR83OS, SULT6B1, OR10AG1, WFDC8, MPPED2, CA9, LRRC37B, RRM2B, CDH2, OR8D2, PANX3, CCL14, TMEM186, CRTAM, DEFB114, CCDC71L, ZWINT, SSR3, OR1D2, OSBPL6, SOST, NDUFAF4, TMPRSS11F, C11orf21, UTP18, BRK1, AQP3, KRTAP5-4, CHAC2, EAF2, TSLIG1, SNX15, BLOC1S1, CWF19L1, HTR4, KRTAP22-1, PACC1, C6orf89, TTC14, MESD, TPH2, KANK2, TMC4, H3C1, RBM22, PDE1B, GUCA2B, RAD52, THG1L, EXOSC5, UBE2NL, LCN6, RPL10, HSD17B7, OR5A2, ATP6V1F, RGS2, TMPRSS11D, DMAC2, KRTAP15-1, LAS1L, LYPD2, CYP2A6, OCM2, ACSF2, CFAP126, EPX, C10orf67, POM121L2, GOSR2, KRTAP4-6, AADACL4, ITIH4, STEEP1, HARS1, XCL2, OR8U8, RPS3A, GPR152, OR11H4, PLAUR, FANCF, C1orf198, PAAF1, H2AC12, KRT24, DEFB127, PCDHA12, ADAMTS3, UPP2, AP3S1, CRYGA, H2AC14, NDUFB1, OCM, RBM19, DYNC2LI1, WNT16, IGFL4, OR11H6, OR2T4, GALNT13, RBKS, XCL1, NUDT1, TECPR2, RABGGTB, DDX46, CLEC3B, SDHC, CTRB1, DEFB125, AOC2, INO80C, P2RX6, UTP6, PLA2G4E, CTNNBL1, OR5D16, KCNK18, OR14C36, PGBD3, RSPO3, FASTKD3, C5AR1, SEMG2, TNNI3, PSME1, NBPF14, CCL23, INTS4, DYNLT2, OR5H6, MEA1, KRTAP4-8, SLC25A25, FITM2, UGT1A1, CHRNA9, PSAP, ENDOU, TTC4, IL17F, MIP, OR4L1, CHURC1-FNTB, DPP10, SLC5A9, RHCE, KLK1, NDUFAF7, OR6C74, CNGB3, H1-5, CFHR3, FNDC3A, OR6C1, RIOK2, TRIAP1, TLR8, TMC3, SLC35G4, IFNA16, OR2L2, KRTAP5-3, OOSP2, AIPL1, ATP5F1A, LGALS13, NOL12, ARL6IP5, TNNI3K, DEFB129, MT1F, KRTAP4-2, OR10G9, OR52M1, RHD, H4C4, TRAK1, OTOR, ERCC4, IFNA6, PCLAF, DHODH, TRUB1, KRTAP5-7, OR8J1, GH1, KRTAP3-1, MCTP2, MRPL47, H4C8, H2BC18, GGTLC2, NPS, OR5F1, OR51A2, GLOD5, DSG4, STAP1, OR5T1, OPA3, RAB3GAP1, ZNF443, LPA, FSHR, MUSK, F10, PSMC1, TMCO2, TMED6, OR10H3, C12orf43, VSIG4, POC5, RSL1D1, FKBP11, KRTAP10-1, OR52E8, OR11H1, IFITM2, ING4, OR2T8, OR5P2, INSL6, IZUMO1R, CPSF2, KAT14, DEFB1, GPRC5D, VPS50, AGAP5, NEURL2, OPN1SW, SIGLEC8, OR2Z1, CPNE8, OR7C2, ALDH8A1, APTX, OR6F1, ZNF534, OR52E2, DTNB, SH3BGR, LRRC74B, H4C7, SLC25A24, OR6A2, CKS2, CTSA, BMERB1, CACNG5, BTD, DNAJC17, CAPZA2, FAM209B, MYL4, MSMB, IL17A, NLRP8, QPCT, OR13F1, RETN, HMCN2, MYBPC1, NNAT, DCTN4, BPIFB6, SAMD12, DSG1, TUBA3C, CDH23, RAD17, OR9K2, NLRP5, TM4SF18, KIF15, DNASE1L3, PSMB4, STC1, RACK1, CLEC7A, VPS33A, PRSS38, ZCCHC10, GPN1, OR2T33, GABRR2, SPAG17, IL17RC, C19orf33, CDK7, ANAPC5, EFHC1, ZNF93, MRPS18A, FGF17, ITGAE, LIPH, ACTR8, OR5K1, TNFSF10, PSG11, OR6C4, LBX2, HTR3B, OR4K17, LILRA1, SCN10A, MYCBPAP, OR4C3, TLN2, ULBP1, POM121, ARFIP2, PTPA, C18orf54, ALPI, KRTAP10-2, UTS2, OIT3, COLQ, OR1E1, H2AC20, OR5L1, CYP2B6, ZNF493, DLL3, APOBEC1, PDGFB, OR13C8, OR13C5, UGT1A9, OR2T6, SMG6, POLDIP3, RGS3, YKT6, CER1, RPL15, SETMAR, MTMR11, EXOSC1, DTL, NCOR1, GNLY, RBM14, GPN3, EGR3, SMYD1, H3C4, PDCD6IP, HCFC1R1, KIF6, DHDH, OR6T1, DSG3, CRB2, OSM, OR10AD1, TCF12, SUGT1, PTTG2, LYPD8, MRPL18, AWAT1, OR10H5, APOA2, OR5B2, FBXL22, DGAT2L6, SNAI2, MCM9, CCM2, CTRB2, OR1A2, ARMC12, DEFB124, OR13D1, GOT1, CLEC2D, CHRND, CENPI, TEX9, CCL18, SMC3, OR4F15, LCE4A, KCNJ13, GORASP1, LILRA4, SH2D1B, PPIA, AMPD2, KRTAP5-11, MOB3C, WDR4, CYP2C19, NDUFB6, XRCC2, TSPYL6, CYB5D2, OR8H3, GZF1, LDLRAD1, LOXHD1, COPS2, TOMM7, MST1, SRFBP1, IGSF11, ZNF589, IKZF3, RPS3, RPF1, RNASE11, OR4C11, OR8H2, CTSW, ATP5MF, AKR1C3, RPS11, KLHL6, CELA3A, OR4Q3, CCDC66, CCL5, WDR5, NCR1, LAIR2, MNS1, NOP16, APOH, DEFB113, CCDC87, RHAG, CLCN1, LILRA3, ALX1, ABL2, IFNK, SPAG5, AQP12B, CELA2A, SMARCD3, IL18BP, ADH1A, TAAR6, TYW3, ARL1, OR4A5, C15orf40, NOX5, STK31, PARVB, RLN1, OR10J1, SIRPD, LRRC30, H1-10, MAP1LC3C, OR8D1, OR8G1, AAMP, SCP2D1, OR11G2, ARL6IP1, KIR2DS4, CELA3B, GPATCH4, GHRHR, MAP4K4, PMEL, SLC35G5, CCDC9B, SF3B1, PTPRA, SMYD5, LCTL, DYRK4, H1-6, FAM180A, C19orf18, COMMD9, SHBG, PHKB, ABCF3, VPREB1, KRTAP21-2, GABRG1, CSTF3, ZNHIT3, ADAMTS19, CLCN6, IL17B, OR2C1, ATP6V1B1, EXOSC9, CHD1, DNAAF11, CD300LD, NUFIP2, CLDN18, KRTAP9-1, SLC7A2, CC2D2B, KRT37, OR1N2, TSLIG3C, IFI27L2, OR1D4, ANAPC11, DEFB132, OR2T29, DKK4, PSMC2, SPATA31G1, PTX4, OR4D6, ACSL5, RPL37A, OR5M1, NACA2, KRTAP5-6, SRARP, AGMO, FASTKD2, YAE1, PRSS55, CSMD3, BLZF1, OR2M4, OR1B1, AMZ2, RANBP1, OR2M2, MMP10, GLB1L, H2AC16, CYLC1, C5orf46, OR51A7, PTGES, OLFM4, PSPN, DBT, GLIPR1L1, HK1, MATN1, CXCR5, GRIP2, CGB2, VAMP8, ZNF718, RAB38, STK24, TRAIP, DDX5, CGB8, MMP8, H1-2, SPATA46, CRYGB, ANGPTL8, CT83, TBCC, FANCL, POLR3B, OR4S2, WFDC6, AAAS, RXYLT1, OR52N1, SLC24A5, CD101, DNA2, UGT1A4, DZIP3, PLCE1, OR5K3, CPA3, NR1I2, OR51F1, COX7A2, OR52A1, TRMO, CYP4A22, MPZL2, DDX52, CYP3A5, SLIRP, ASPDH, DNAJA4, PGA3, MT2A, MMP7, RHO, SIGLEC12, OR9Q2, GFM2, KATNIP, VTCN1, CFLAR, KIR2DL3, MC3R, WDR74, NPPB, XDH, DDX53, HNRNPCL4, IFNE, NBPF10, ZNF416, OBI1, CLDN17, ITGB1BP2, SLURP1, ROBO4, RFX4, MGMT, RPA1, OCLN, RPS8, DAOA, FCN2, POLR2J3, PTPRQ, ADAMTS17, RAD51AP1, SP8, GTPBP10, NUP43, PGLYRP2, ARFGAP1, KRTAP13-2, H3C10, SPATA25, ITGB4, OR8B2, PMPCB, C4orf51, BICD1, SAMSN1, GDPD1, KRTAP9-8, PANK1, ACER1, TNFSF14, SOHLH2, DEFB112, TTC32, OR5T2, NOP10, IFNA1, MRPL35, TP63, CFAP141, MUC20, PMS2, TATDN1, FBXO32, UNC93A, OR2G2, MYNN, KBTBD3, OR5H2, STKLD1, KNCN, OR51I1, SEMG1, CDRT15, OR6K6, PEX5, ARHGEF10L, LCN10, PSMC6, CES2, IFNA8, CPB1, CRNKL1, CD52, CLPS, COMMD4, TUFT1, OR5K2, CYP2E1, ETFRF1, CD177, DCAF4L1, SCRN1, OR52R1, YIPF3, RDM1, OR6C2, CLIC3, PRPS1L1, FAM13A, TH, ABRA, OR4C45, POSTN, NKX6-3, ACOD1, PRRX1, C10orf62, CREM, FHDC1, SELENOM, PKIB, CST9, DHRS4, PIP, DTNA, RNASE12, CCT6B, LILRA2, HAO1, EIF1B, KRTAP4-4, KLHL41, KRT79, UCHL1, GBA1, DCN, OR2AK2, NAV2, CFAP418, SOX5, CTSC, CYP4B1, ARIH2, ADA2, RPL3, H1-3, CLK3, CIRSR, SCGB1A1, NMS, OR2B6, AADAC, MRPL33, C10orf120, CCDC93, PRELID2, MRPL22, LGR6, NOXRED1, RNASE10, CLEC4G, GLDN, OR4D2, OPRM1, RPS27A, CCDC107, PPIE, DYNLRB1, CASP4, ZNF99, SEL1L2, SFR1, TP53TG3D, SLC25A32, SPINT3, CHERP, CACNG2, OR52N4, OTOA, MT1G, OR4X1, SLC3A1, IL32, LRPAP1, ECM1, CCT2, CCNH, RTP3, RPL23, DIO1, RAET1E, GLMP, TMEM82, SSR1, PCDHA7, SNRPD2, PCNP, TATDN3, SNRPG, OR4C16, NDUFAF2, OR13C2, KDM4C, KIR2DL1, GPR137, SNX10, HOXB1, SLC22A1, TFDP3, OPN5, BBS4, KHDC1L, OR10G2, MIA, CBY2, RGR, TAAR1, AARD, NR4A2, PCDHB11, TREML2, MIEF2, RPL13A, PSMB1, PCED1A, PUDP, OR7G3, RBM24, KRTAP3-2, FBF1, OR52N5, AHSP, KRT39, OR4C15, PTPRE, COG4, NPHS1, SNRPE, SP9, DDX49, STARD6, ARHGAP39, HAUS1, MS4A6E, FBH1, FTCD, GSTK1, ZNF705A, SCRN3, SPATA22, ANKS4B, H2AC4, TRPM2, ALDH1A2, RAB3C, ZNF101, OR13C3, PRKAR1A, SLC13A5, GLA, COQ6, PIK3R3, ZNF735, LRRC7, OR5AK2, GABARAPL1, CLIC5, TRPT1, CEBPZ, ASTL, UTP14C, WBP2, SGCA, GSTT1, KLHDC7B, SVOPL, CIB3, IFNA13, PECAM1, LRP12, LUC7L3, PSMA6, OR10A2, KRT10, VPS72, OR5I1, ERCC6L, CKLF, TTLL2, CASS4, SNX31, TMEM101, TCF4, H2BC13, MMP27, YWHAE, FABP2, TFPT, MMP9, OBP2B, H4C1, OR4C13, CABP4, HEATR9, PURG, ENTR1, OR6K3, DPPA4, CCDC59, DPF3, PON3, OR6C65, VSTM5, ODAM, CA3, OR2T12, MRS2, RGPD1, POU1F1, KIF9, OR51B6, ENTPD1, NLRP9, SIM1, OR3A2, HJURP, OR2A7, POTEG, CELA1, LAMTOR5, OR4X2, RTP1, H3C3, CNKSR1, TBX22, PYM1, TRPM6, HNRNPA2B1, PCYT1B, PI3, RIT2, AMBN, KRTAP9-4, MLIP, DMKN, ZNF141, PPP1R3C, KRT71, IL1RN, TAS2R5, PPL, COLEC10, MTREX, UQCRH, GOLGA6L7, LYZ, EXOSC7, ZSCAN5B, MRPS10, GALNT7, TOX, CYP3A43, NIFK, PADI3, KRTAP4-9, LUZP4, SPMIP10, RPS6, DHRS4L2, PSMB3, CCDC12, DEFB110, DNAH7, TYW5, KIF2B, TRIML1, H4C6, DNAI1, MYCT1, PTPN1, GAPDHS, PCDHB7, OR2A25, C3orf18, NUP205, OR8H1, CEACAM1, RAD51AP2, ZNF626, MYL1, IL26, PPP2R5C, H4C16, OR4K1, OR2B11, SLC71A1, SPDYE8, DOK2, DEFB135, RPL11, RPP30, TPTE2, ITLN2, ANK2, SLC10A5, FBXO15, LYRM2, TNFSF15, OR1N1, NPVF, IFNA5, PNLIPRP3, CLSPN, OR52I2, NUP107, HAUS2, CD86, HNF4A, IQCF2, OR10H4, CCDC27, IFNL3, OR7A10, OR5T3, DDX50, OR13C9, PCDHB15, R3HDML, ECH1, DOK3, COMMD3-BMI1, OR1J1
Column: 12864_2020_7222_MOESM2_ESM.xlsx-FIN-Gene
Caption: Detection in Core-promoters” method, we obtained the core promoter sequences from a total of **2**  S2. Variants in each population

Genes (819): ACP4, GPR142, MSH4, YIPF3, WFDC5, IFNK, PCDHGA12, OR2M4, DND1, SIGLEC8, CYP2B6, RPL23, TMIGD3, UPP2, PGK1, SGCA, ENPP2, PCDHGC4, LRRC30, SZT2, H4C8, ARIH2, OR1J1, NEIL3, RFX4, MRPL54, SLC5A9, PCDHB11, PTCH1, OR8D1, OR5A2, OR2M2, OR10AD1, LGALS9, TRIML1, OR10A2, OR4D2, RNF145, AADACL4, HTR3B, H3C1, HAUS2, BIN3, SRP19, SIRT2, ZNF608, ULBP2, OR52K2, PPWD1, OR9K2, TUBG1, SIM1, FAM170B, PTTG2, GSTT1, ACOT7, LDB3, SSMEM1, GPR146, C19orf38, CREM, LCN10, DEFA5, MAS1, CKS2, ZNF138, POC5, ZNF563, KRT37, AOC2, ATP5MF, MBIP, IFT38, KLC4, PLVAP, HOXD10, OR4C15, OR1B1, ATP6V1F, TAAR9, LEO1, CDHR3, STEEP1, ZCCHC10, ATF6, WDR5, FABP2, PRSS38, MT1X, CELF2, CLSPN, AP3S1, H3C3, NMS, IL4, UCP1, GALNT1, OR1N1, CYP2C19, OR3A1, CFAP418, UGP2, ARID5B, OR5AK2, FBXL22, CABP1, WNT16, PTGES, C6orf89, KRTAP5-6, TBX22, RDM1, DCTN4, OR10H5, DEPDC4, PADI3, RESP18, FOSL2, GHRHR, PLEC, ADAMTS20, RORA, PNLIPRP3, RPL7, DYNC2LI1, COPB2, DEFB112, OR4X2, KIF15, HK1, CES3, TMPRSS3, OR51A7, TTF2, SLC2A11, TAAR6, SIGLEC1, CPB1, OTOR, ABL2, TXN2, PIP4K2C, IFT172, NDUFAF7, ZNHIT3, LRPAP1, KRTAP13-4, RSL24D1, RPS8, OR2T6, SF3B5, ARHGAP12, CCDC97, EVI5L, OR2G2, MCM9, C10orf120, ARHGEF10L, KRTAP22-1, OPN5, H4C6, POU2AF1, TAF1L, DCDC2B, OR14C36, SRFBP1, CMSS1, KRTAP21-2, PNP, OR6C68, IL26, ACER1, CR1L, NOP53, DCP2, CLIC5, TBCB, PEX19, LMAN1, KLF17, OR5D13, CCT5, RPF1, G6PC1, DYNLT2, OR8U8, SLC10A5, R3HDML, PGLYRP2, RHCG, DDX21, OR4L1, CLEC2D, UPF3B, VEPH1, PECAM1, NDUFB1, KRTAP5-4, PLA2G12B, KANK2, NAV3, HIF3A, LIPH, MED23, PPIE, COL6A6, ARL6IP5, OR52N1, PSAP, IFITM2, DNAJC30, CTNNBL1, DDX52, CFLAR, ADH1A, OR5P2, CPS1, F10, SLC35D4, SEL1L2, PSMD6, OR2T33, DIO1, ARG1, FANCF, DEFB114, TIMCC, CYB561D2, BPIFC, FBF1, PCED1A, KRT25, PGBD3, SYN3, OR5T1, EXOSC2, DEFB113, H3C4, SIGLEC12, PIK3R1, OR7G3, TPH2, LYPD2, CDH2, OR2A25, SASS6, OR4A5, PLCZ1, PDE4DIP, DEFB135, PKIB, PLPP2, RPL37A, CCDC89, DAZAP2, OPA3, CD5L, OR2T10, MIA, APOH, CA9, GPR137, TSTD1, CWF19L2, GOSR2, UCHL1, SCN10A, PRSS55, UTP14C, OR52B2, EIF4E2, SMC3, RPS13, OR6T1, OR2A5, MMP7, CWF19L1, GPATCH4, ATP6V0D2, RPL10A, TRIAP1, TAS2R5, CEACAM7, CLPS, ANXA13, IKZF3, OR5K3, FBXO15, OTOA, ADAP1, PTX4, CCDC59, SLC24A1, RRP1, ACSF2, H1-5, KLHL41, OR5D16, CNTN1, CRYZ, CYLC1, NUP107, TNNC2, ALG14, TMPRSS11F, STK31, OR2T12, OR4D6, ETFRF1, PDE1B, CCDC71L, PCLAF, MCM8, LMCD1, CCL5, CER1, ERCC4, KIF14, EIF3F, OR2B6, SLC71A1, KLK1, DBNDD1, ZNF107, LMAN2L, COPS2, MIGA2, UGT1A1, MMP9, KRTAP20-1, CKLF, KRT39, ZSCAN5B, CCDC107, CYP3A5, RGS10, PHB2, FCER1G, RETN, C1orf185, APOA2, PYGO1, WDR74, KRTAP6-2, TDP2, ANKRD7, LGR6, OR56A3, NDUFAF4, GZF1, LGALS1, GALNT13, GPRC5D, SDR39U1, H2AC16, LDLRAD1, CEBPZ, RSPO3, SNAI2, CHD1, OAZ3, KIF6, H2BC15, H4C12, DMAC1, H4C4, CCKAR, OR2T4, DRG1, TAB1, KBTBD3, LCTL, SPATA31G1, ZNF439, ZNF416, MRPL52, OR10H4, EFL1, GGT6, SYCE1L, H2AC20, SNAPC1, DTL, TMC4, DUSP29, OR5H6, H4C1, PSMC1, RASIP1, LILRA2, CYTIP, H1-10, LAMTOR5, WDR83OS, TLR8, WDR4, DNAH7, DCAF4L1, PIK3R3, STARD6, GRIP2, LILRA4, SERPINB10, CLEC3B, ZNF90, OR52E2, IFNA8, GTPBP2, OR8B2, DSE, ALOX5AP, ADK, ZNF718, MAPK15, RPL7A, UQCRB, FGFR2, GARIN1B, RBKS, TNFRSF17, KNCN, ALDH1A2, OVGP1, IL17A, NOXRED1, DBH, RBM19, TMED6, TP53AIP1, OR1N2, DSG4, RAET1E, BSX, MPZL2, UTP14A, ERCC6L, GRXCR1, SH2D1B, OR52I1, OR5H2, CCT2, KLHL9, ZNF687, KRTAP4-2, NOP10, OR10G9, OR52H1, VTCN1, SLC22A1, CGRRF1, RBP7, PTPRE, DYNLRB1, NEMP1, INTS2, GZMB, DPH3, DHRS4, RXYLT1, OR52I2, TATDN1, OXA1L, PCDHA3, STOM, C4orf51, CAST, PINX1, CFAP61, CCDC188, EIF4E, DNAI1, MRPL47, MGMT, POLB, ARMC12, RPL10, COPS3, USE1, RPL15, TECTB, FCRL5, GLB1L, COLEC10, SNRPB, CLDN17, MRPL35, FKBP11, H2AC12, OR6A2, CD300LD, SMIM20, OR2B11, MMP27, SLC12A6, AADAC, CCL18, ASB11, TSPAN15, BPIFB6, H2BC13, H1-2, ERP29, OR11H6, PPIL6, LHX9, C18orf21, PDGFB, CD86, GDF9, TBCA, CNKSR1, AMN, KRT77, H4C16, OR51I1, OR2AK2, ADH7, DEFB123, BTD, OR13C9, MYNN, ARL1, H2BC21, KRTAP3-1, CCL27, RTN3, STON1-GTF2A1L, ZFYVE27, CST9, SCO1, PEX39, FRMD1, PANX3, MYCT1, RNF8, ING4, NDUFB10, H2AC4, OR10G2, OR10AG1, SNAP47, OR52R1, C12orf43, AAAS, NDUFAF2, SFTPC, KRTAP5-3, RNASE10, RGS3, TLE5, MRPL50, RBM24, SNRPG, MRPS14, RC3H1, HMMR, IFNE, KAT14, ARFGAP1, RNASE12, NLRP9, AIMP2, OR5B2, C5AR1, MT2A, TP53I3, XCL2, OR13C5, LOXHD1, PDCD6IP, GPR152, ZNF93, INO80C, SFR1, RHAG, TYW3, OCM, RPL3L, NAV2, KRTAP13-2, CD5, BPI, OSM, CPPED1, LILRA6, ACSL5, GLA, KRTAP19-3, SDHC, SERPING1, SREK1IP1, PI3, CD101, SDHAF4, OR6F1, ACOT11, SNAI1, MRPS9, ARHGAP42, CRYGB, SCFD1, RPS3, RNASE11, ARHGAP9, NIT1, SPINT3, DRC1, DTNA, MITF, TYW1B, RXFP4, RPS28, VPS13A, PGC, OR2B2, EXOSC5, CIITA, BCL2L13, GRB10, SEC14L1, PSMA6, DCDC2, C3orf18, CYB5D2, RPA1, CLCA4, H4C7, IL32, LRP12, FAM180A, MC5R, GOLGA6L2, MT1G, OR10H3, CCDC169, MS4A6E, NOC3L, FGD5, CYP11B1, FTSJ3, HIGD2A, TM4SF18, SMYD1, DHDH, GPX7, CPA4, WBP2, SIRPD, NACA2, CBY2, CFAP126, NUDCD2, APOBEC1, CCL14, DNAAF3, ZNF202, PSMC6, MTPAP, LSP1, BNIP2, MRTO4, MX1, SRARP, UQCRH, KRT10, TNFSF14, CELA2A, CNGB3, ITIH4, PSPN, PRMT1, FASTKD3, CAPN3, MSMB, OR14I1, OR6C2, PGLYRP3, SCYL2, KRTAP15-1, ZNF17, GCNT7, UFL1, SLC10A7, KRTAP5-11, NUCLEOLIN, BICD1, OR5T2, CCL23, PSMC5, TGFB1I1, SMU1, HOXD9, HTR4, CIRSR, USP17L7, RPS6, OR52N5, TMEM101, SERPINA9, UGT1A9, LRRC7, TMEM161A, PON3, STYXL1, ASAH2B, NUFIP2, UGT1A4, TMEM207, TFPT, LAIR2, GTPBP10, GINS2, TBC1D14, DNAJC17, SCP2D1, ALX1, PPARGC1B, COQ6, SLC25A32, FRG2B, OR2C1, OR52E8, ZNF735, TMEM41A, CHAC2, CDRT15, OR51M1, IFNA1, LYZ, S100A7, OR8H1, OR1A2, SP9, TSLIG1, ZNF101, SLIRP, PCDHGB2, H2AC17, SH3BGR, DOK3, NKAIN2, CHL1, OR4F15, OR52N2, CASP4, TECPR2, TRUB2, PSMC4, KRTAP17-1, MRPL33, DPPA4, GRID2IP, FSTL1, OR2T29, NPHS1, SULT6B1, SLC4A5, OR5B3, MEI1, RGR, CTRB2, SPMIP10, EXOSC1, OR13D1, C1QTNF5, NDUFAF8, TBC1D32, TTC32, ADAMTS3, OR5P3, ENTR1, OR8K1, FDX2, NCR1, NIBAN3, FCGR2A, OR4C16, SEMG1, RPP30, C19orf18, NOL11, LPXN, OLFM4, TOMM7, OSBPL6, MC3R, CYP2J2, IFNA17, GPRC5C, C6orf58, CLDN18, DYRK4, OR13C3, TNNI3, NAB1, FGFR4, TM4SF20, KCNK18, PNLIPRP1, CD163L1, TUFT1, NMNAT2, VPREB1, DARS1, ENTPD1, CCNH, DEFB125, PDE6G, NDUFA12, UNC93A, SLC5A4, ZNF443, IFI27L2, UTS2, OR4C3, REM2, IKZF5, UGT2B7, OR4D9
Column: 12864_2020_7222_MOESM2_ESM.xlsx-GBR-Gene
Caption: Detection in Core-promoters” method, we obtained the core promoter sequences from a total of **2**  S2. Variants in each population

Genes (598): ACR, GRXCR1, RPL37, OR5I1, LCN9, SLC30A6, XAGE3, ACSF2, KRT76, PLPP2, LEAP2, TP63, COPS3, CLPS, KRTAP3-1, MDN1, H4C4, OVCH2, HEY1, KRTAP5-3, CDC23, OR10AD1, DEMA1, CFAP418, OR6V1, OR4C16, FNDC3A, DNAJC30, ZNF653, TM4SF20, MCTP2, DCLRE1B, CBY2, UTS2, IGHMBP2, PRTFDC1, SAP18, GRB10, LILRB5, OCM2, TUFT1, H2AC16, WDR70, CCT6B, GALR3, OR5K3, ZNF404, NR1I2, MRPL40, PALM2AKAP2, MMP8, SCGB2B2, THG1L, KRTAP13-1, LYRM2, IFNA2, LGR6, TNFSF9, EXOSC1, RC3H1, FBH1, CYB5D2, KRT37, FAM187B, RNASE11, RPS3, KRT10, FBLIM1, MRTO4, PSD3, COL24A1, HTR4, IFNA1, PTRH1, CKS2, ASTL, MYOC, RAB2B, ANKRD28, RAB8A, HAO1, CLEC11A, FRMPD2, EXOSC7, TAGAP, C4orf51, NEU2, FDX2, CAPS2, ACSM4, OR51L1, ACSS2, OR10H1, MROH5, PTPRE, ARPC2, WHRN, PLAC8L1, NOL11, PKD1L3, CCM2, PSPN, ANKRD23, TPH2, VPS35, POLR3F, SNRPG, SCGB1D1, DCHS2, OR4M2, CHAC2, OR4D6, PTBP1, H3C4, HNRNPA0, CD48, LRP6, RESP18, CFAP210, OR7E24, TTC32, TNFSF15, OTOA, UTP6, OR5P2, CPA3, BLOC1S2, TMEM179, EDNRB, OR5B17, GTPBP10, H2AC14, WFDC8, UXT, SIRPD, OAZ1, RNASE12, ZNF506, OR3A1, OR4D2, IREB2, WFDC10B, MAPK9, ZNF654, DEFB132, INSC, TMEM101, BMF, APOH, OR6C4, CCDC66, MED11, GZMA, OR2T12, RMDN2, SLC9A8, HABP2, OR51B6, OR11H6, TMEM174, BMP15, PMS2, STMP1, SETMAR, ARHGAP32, VMA22, SEBOX, OR5D16, PHC2, DHRS4, COPE, APCS, KRTCAP2, DBT, CCNH, CEP20, LRRC74A, H2BC3, ICAM4, SH2D1B, GHR, NBL1, C12orf57, SEMG1, MRPL13, ZNF804A, DTNB, CFHR3, VPS41, ITIH4, KPLCE, EXPH5, MATN4, SNRPD2, PDE6G, PDHA2, GOSR1, KRT71, SVOPL, NUP43, CYP2B6, ADPRHL1, ZNF439, LCE1F, SOD1, DGAT2L6, CAV1, RHBDD3, ALOXE3, IFI27L2, OSBPL6, UBE2C, STXBP3, MRPL47, IGSF1, POLR3A, VPS50, IL18BP, OR4L1, OR6T1, C8G, AIMP1, UGT1A3, SRFBP1, MRPL50, CYB5B, FAM174B, OR10H3, IL17A, TSPAN13, SLC12A4, BRF1, BPIFB3, APOBEC1, ITK, ARL1, PSMB4, PAPSS1, SLC35G3, BCKDHA, MUTYH, ZNHIT6, C9, PON3, TMEM234, NDUFB4, GFRAL, BIVM-ERCC5, IL9, ATF6, FGF20, PDGFB, H4C1, OR6K6, CCL24, ADH1A, MT2A, HOXB1, LRIT2, RPL7, PPP2R5C, OR56A4, HBD, OR5L2, C5orf47, PEX19, HS3ST5, HNRNPA1L2, FHDC1, EHHADH, KLHDC1, SLC67A2, GDPD3, TAAR6, DNAJC18, MIP, SLC25A25, ZNF735, CHIT1, KRT77, TMEM161A, TYW2, CACNG2, BAIAP2, RTP4, GPBP1, ELP2, OAZ3, TBX19, CLSPN, DSG3, H2BC13, GLIPR1L2, DAOA, MAPRE2, SIGLEC8, CFAP96, MS4A6E, HMCN2, LRRC18, MAB21L1, COXFA4, TRMO, XPNPEP3, GCNT7, MTUS2, GLA, OR10A2, H2BC5, C5orf46, ANKFY1, DEFB114, OR9K2, CYP4A22, SHMT2, CELA3A, HRG, CLN5, CHMP5, CES1, PPIA, MMP9, XPC, IL17B, DPPA5, KRT39, ANXA13, ADAP1, H1-6, TMEM247, P2RX3, DEFB129, C1orf105, PGLYRP3, HMGCS2, BBS4, NOP16, OR2AK2, OVGP1, TTC39A, DRC11, H2AC17, OR56B1, KRTAP17-1, PYDC2, SIRT1, RAD51B, TNFAIP6, KCNT2, UTRN, MRPS10, ATRIP, TYW3, BDNF, DEFB112, IFNA8, PTTG2, H2BC11, NLRP5, CMA1, HTR3B, KRTAP3-2, OR4X2, MT1B, OR10G8, H4C16, OR1J1, GH1, AIMP2, CHM, SPINK7, RSKR, AMPD2, RPL10, MYL1, ZNF608, KRTAP10-7, OR3A2, RCHY1, ROBO2, TRIM2, VPS13C, ZNF493, DCTN4, SLC6A5, SPRYD4, PDE4DIP, NMS, WFDC5, ATP5IF1, FSAF1, PAK1IP1, SH2D4B, RPS16, OR52M1, TXN2, CNGB3, RAB3GAP1, NKAP, TIGD2, OR7A10, KRTAP5-11, H2BC15, TMEM87A, DMBX1, CEACAM20, MED28, PRKRIP1, TARBP2, OR52N4, ALOX15, IFIT1B, GYS1, MNS1, UGT2B7, INTS4, LIN7C, L3MBTL2, CXCL17, PGAM2, CDRT15, NUP205, PCDHGB2, IKZF5, OR13F1, NEURL3, RAPGEF1, ABL2, RTTN, SRP72, IFT56, ACADVL, CCL21, CAV3, C19orf18, PYROXD2, ARFGAP1, SAT1, TMEM207, H4C8, PTHLH, IL1RN, LRP12, GTF2B, PGBDF, POLR1F, RAD51C, MXRA8, RSL24D1, OR13C3, POLD1, STOML2, RNF151, KIF14, CCDC112, YIPF3, PRSS53, TAAR9, OR4S1, CSMD3, H3C1, RYR1, TAS2R4, WDR5B, DEFB135, OR1G1, FABP2, OR52A5, MUC4, ARFIP2, KRT12, RGR, CD52, SDR39U1, H2BC26, MMP27, PTPRQ, SEC14L1, KANK2, SNRNP40, FBP2, AOC2, MIF, CXorf65, CELF2, DCDC2, RNASE10, FRMD3, RXFP4, TMEM35A, OR8H3, FAM170B, CYB561A3, TNFAIP2, KRTAP5-9, KRTAP19-2, CWF19L1, TOMM5, CYP2A6, IL25, KCNN3, DDX5, GZF1, ASIP, CIB3, IL22, DEFB110, OR2AG2, OR5H2, MT1X, OR13C8, C21orf58, ZNF718, OR7G2, PEX3, FCRL4, TMPRSS11A, HK1, TRMT61B, GPRC5C, MYH15, H1-3, WDR74, MRPL35, POLB, VNN2, DUSP2, CEACAM8, DPF3, CCL16, ECH1, C10orf120, TEX10, NR5A2, CDC14C, GPATCH2L, GNGT1, ITIH3, SNRNP200, DYNLT2, TAF9B, SWAP70, POFUT1, LAIR2, OR51F1, DEFB126, IKZF3, OR5AC2, RPL41, CFAP126, GTPBP4, OR10S1, MOBP, ABCG1, COG4, LPA, ZNF687, TMPRSS11D, H3C2, HOXD10, MMP10, CNTN3, OR2W3, H4C7, TREX1, PROK1, RPS27L, OR1L8, OR2Z1, LRRC37B, H2AC15, NLRP9, SLC5A4, HSD17B3, SAMD15, UTP14C, GARIN3, COX7A2, KAT14, PLA2G1B, C20orf202, C6orf52, SLC4A7, ZNF721, LGALS14, RPL10L, OR2C1, VTCN1, OR52E2, COQ6, ZNF682, RND1, ARK2C, NRN1L, ZNF716, ORC5, NCAPH, H2BW1
Column: 12864_2020_7222_MOESM2_ESM.xlsx-JPT-Gene
Caption: Detection in Core-promoters” method, we obtained the core promoter sequences from a total of **2**  S2. Variants in each population

Genes (482): APOH, FBH1, PAAF1, SMIM21, RPL37, OR52K2, RPL12, ARFIP2, ZNF486, SLC2A11, STAB2, LCN15, COQ6, TMC3, UTS2, TAAR8, CD52, PGA3, SEMG1, OR5B3, PRKAG3, TMEM101, TFAP2A, CFAP157, DPPA5, GALNT7, OSBPL6, H2AC25, GH1, CFAP126, RBX1, ARHGAP9, IGSF23, MED11, DAOA, ANGPTL3, TARBP1, RSPH1, SP9, SAMD12, GSPT1, OPN1SW, H2BC12, STAP1, LYPD5, MRPS10, ZMIZ2, PHYHD1, KRTAP6-3, OR5H14, H2AC16, RPL37A, OR51L1, CGRRF1, POC5, CELA3B, GPRC6A, OR5AN1, ATOH1, PSMB4, OR2C1, DOK3, SAXO2, PTGES, CHI3L2, DDX52, OR2AK2, LILRA3, OR13C3, UTP11, OR2B11, POTEG, MROH5, OR4C16, ING1, NACA2, BSDC1, ACTL9, L3MBTL2, AADAC, COPS3, LCE3A, PCDHB11, C1QTNF9B, GPR146, GRXCR1, OR6K6, HBZ, OR6C74, LPA, SLC30A6, H1-8, KIAA1210, NMS, WNT16, ARHGAP39, PTCH1, DYNLT1, ZMPSTE24, OR13C8, TNIP2, GLOD4, H4C16, GZF1, GTF2B, PON3, ASB16, OR8B2, IFNA10, UNC5D, SPATS2L, ACSL5, MORF4L1, CSTF2, TBC1D31, H2BC13, BTLA, GNAI3, FHDC1, CEACAM20, PPP2R5C, RC3H1, CCDC12, NOP53, H2AC14, FASTKD2, POLR3B, CTSW, MUCL1, BBS4, MOBP, WNT8B, HSD17B4, PI3, DCDC2, KRTAP3-1, OR51B6, DRC11, COPA, IL17A, GFM2, HTR4, HK1, SMARCD3, HSBP1, OR2T34, H1-6, RYBP, SAMHD1, RGS2, IFNL3, OR2Z1, OR5D16, CPA3, DEFB126, AFG2B, OR5L2, H3C1, MIGA2, KRTAP4-3, ADAR, TRAK1, WLS, OR8H3, DRC1, MADCAM1, SLC13A5, GLA, KIF15, TGDS, OR56B4, OR9K2, C4orf51, PCYT1B, SIRPD, TPTE2, LEAP2, NELL2, LRPAP1, MRPL16, BTD, OR4D2, OR5W2, SEC13, UNC80, COL24A1, ADPRHL1, SNRNP48, C10orf62, NCOR1, C5orf46, OR6S1, DGAT2L6, RXFP4, CYP2E1, MUTYH, CRIPT, UGT1A3, ATP2C1, PLK4, CBY2, RBM19, HDAC3, IFNA21, HELB, THG1L, ACSS2, RGPD1, COQ7, GLIPR1L2, TCF20, TARS2, C1orf54, C12orf43, PEX19, OR5B12, OR3A2, APOBEC3B, ATP5ME, FRMD3, IFNA4, ZNF766, ZNF141, RABAC1, CRYGB, TRIAP1, TSPYL6, CYP4A22, PIK3R3, CROCC, OR10H5, GLB1L, PRB2, ULBP1, IFNA7, NEU2, LRRC7, ALG10B, BPIFB3, VPREB1, ROS1, OR1G1, MMP8, CCL18, WASHC4, NDUFS4, TAS2R30, SLC35G5, FTCD, CEP89, C9, NUP205, CTNNBL1, H2BC11, SLC38A6, MMP10, DEFB124, OR8U8, UGT1A1, CCL24, TRIM77, NHP2, NGRN, KLK1, GCA, OR1C1, RPS27L, H1-3, ING3, OR8D4, CYB5B, ADH1A, AGXT, MRPS12, MBD4, SNORC, ODAM, BPIFB6, PHTF2, PADI3, H2AC6, SOHLH1, NEMP1, MKLN1, PIGK, MYRF, KIF14, LRRC37B, H2BC26, PPIA, SNRPE, DTNB, APOBEC1, CNKSR1, SP8, OR10G4, RND1, RAD51AP2, SLC9A8, CEP290, KRT39, DNASE1L3, DMAC1, OR5K1, CELA2A, MAP10, LILRA2, MUC4, SOD1, PPIL6, IKZF3, CDC27, CR1, DEFB135, PAK1IP1, H3C4, FANK1, KRTCAP2, ADAMTS17, FAT4, NPAS3, KLHL9, SFPQ, DYRK1A, MYH15, RPL23, CDKN2A, PALM2AKAP2, ITIH4, SPINK4, TNFRSF17, OR4L1, CRYGS, SHBG, CWF19L1, THBD, C10orf120, TMEM278, JMJD4, SPANXN2, NLRP5, WFDC5, PLA2G4E, PTTG2, SEMA3D, OTOA, LRIG3, YIPF3, CFAP418, MAP1LC3C, IFITM2, BTN3A2, CYP4B1, EPHA5, ZNF623, H2AC12, WDR75, KCNMB3, ANGPTL8, CFH, IFI27L2, P2RX3, VAMP8, PCARE, IFNA1, MTUS2, DPF3, RAD51B, DOK2, KRT71, RPL23A, CSTF2T, MT1X, TXN2, ATP6V1B1, RNASE12, WDR36, RPL14, TPO, CER1, OR2A7, ANKRD30BL, KIF9, FCRL6, CDC25B, TRMO, CES5A, BORCS6, CCDC66, HAS1, GPRC5C, OR4K15, PSMA6, AGMO, IFIT1B, MLF1, FRG2B, SLC12A4, OR9Q2, PKD1L3, COMMD6, PLA2G1B, MPPED2, OR5H2, POLR2J3, ACADVL, ADAMTS3, FUNDC1, CIMIP2C, ARHGEF10L, RPL19, POFUT4, NDUFA2, MOCS1, IFT70A, P2RX6, KRTAP3-2, ZFP37, OR8K5, PNLIP, KRTAP4-5, OR1D2, AGAP5, SLC6A19, GTPBP10, OR2W3, SRP72, ZNF135, PARP10, SIRT1, TUFT1, SGK1, OR2B6, SNRNP40, MCTP2, LCN9, SOX6, MT1G, PDHA1, KRTAP5-11, C21orf58, CYP3A43, OAZ3, IL18BP, PTCRA, CLEC4D, PTPA, MSH3, NLRP9, H2AC17, SNRNP200, OR52M1, ABRAXAS1, CFLAR, H1-5, SOX5, MMP27, OR52E2, EFHD1, SMC3, DNAJC17, ADH7, KCNH1, MED20, ZNF718, RPL7, CASP4, AQP2, KRTAP10-6, KRTAP12-1, CHRNE, USP17L11, H4C5, OR11H1, KRTAP5-6, UGT1A8, MT2A, EPDR1, MYCT1, EXOSC1, HSD17B3, ZNF493
Column: 12864_2020_7222_MOESM2_ESM.xlsx-KHV-Gene
Caption: Detection in Core-promoters” method, we obtained the core promoter sequences from a total of **2**  S2. Variants in each population

Genes (80): TMBIM1, C1orf141, NLRC3, SYNE2, PSCA, TAGAP, GPNMB, UTS2, TK2, ATOH7, CCDC88B, MST1, MYNN, HOXA3, C19orf33, OSER1, NPC1L1, SSPN, CYP2C19, ZNF589, TCF25, MIA, IL33R, CD40, SLC25A24, PF4V1, CCL18, YDJC, PSAPL1, TUFM, RDM1, MAPRE2, DNAJC18, ZNF823, PROC, TCN2, ITGAD, PON1, HAP1, RIC8A, FCN1, PROZ, FAM177A1, FOXS1, RSPO3, LSP1, MSMB, WDR36, PARK7, FCER1G, IFITM2, KLHDC7A, CHI3L1, PDZK1, TIMD4, TMC4, PDCD5, GPN1, CHN2, SULT1A1, CENPM, SLC25A44, SMG8, F12, MGMT, TK1, SLC2A4, RGS1, ECM1, ZNF408, C11orf21, FGFBP2, LTBP1, PRIM1, MEPE, APOA1, F7, APOBEC2, FES, PDCD1LG2
Column: 12864_2020_7222_MOESM10_ESM.xlsx-GWAS_core_p_traits_expression-Unnamed_2; 12864_2020_7222_MOESM10_ESM.xlsx-GWAS_core_p_traits_expression-Unnamed_3
Caption: that 83 (50.9%) variants might affect the expression of the target genes (Supplementary Table **10**)  S10. Effects of core promoter-located GWAS-traits on gene expression by eQTL analysis

Genes (175): RECQL5, OGG1, FAAP24, ERCC6, UVSSA, BLM, FAN1, FANCL, FANCB, ATRIP, ERCC1, DUT, POLK, FAAP20, RAD50, RAD9A, ERCC4, MPG, CETN2, UBE2V2, RAD17, SLX4, FANCG, SETMAR, XPA, TDG, POLL, RNF4, POLN, ATM, FANCE, APEX1, RDM1, RIF1, XRCC6, REV3L, TDP1, RAD18, RNF168, RPA1, RAD54B, NBN, MSH5, GTF2H1, XPC, MBD4, LIG3, FANCM, MSH4, HELQ, GEN1, RECQL, LIG4, TOPBP1, XRCC5, POLD1, FANCI, BRCA2, FANCF, NEIL2, DDB1, XRCC2, EME2, SMUG1, POLE, RAD51C, DDB2, MAD2L2, CHEK1, EME1, RAD51, XRCC3, CHEK2, MNAT1, MSH3, MSH6, FEN1, RAD1, NEIL3, PNKP, MSH2, NHEJ1, TDP2, SHPRH, UBE2A, PALB2, RAD51B, GTF2H2, XRCC1, ERCC2, DCLRE1A, MUTYH, NEIL1, RAD23A, PRKDC, NABP2, REV1, MLH1, UBE2N, GTF2H5, SPRTN, POLQ, RAD23B, CCNH, RAD51D, FANCA, RPA3, POLB, UBE2B, ERCC3, CHAF1A, UNG, PCNA, RBBP8, POLM, RAD54L, RNF8, CDK7, ALKBH2, HUS1, ATR, TREX1, FANCD2, BRIP1, SLX1B, CLK2, BRCA1, MGMT, DMC1, FANCC, RPA2, ALKBH3, TP53BP1, APLF, NUDT1, NTHL1, PMS2, APTX, MMS19, RPA4, PARP1, SLX1A, DCLRE1C, TREX2, ERCC5, MRE11, APEX2, WRN, SPO11, TP53, RRM2B, MUS81, PARP2, XAB2, HLTF, MDC1, MLH3, POLG, H2AX, XRCC4, PER1, PARP3, EXO1, PRPF19, POLI, GTF2H3, ERCC8, LIG1, POLH, GTF2H4, PMS1, RAD52, DCLRE1B, ENDOV, RECQL4
Column: 12864_2020_7222_MOESM8_ESM.xlsx-S7A-Supplementary_table_8A_List_of_genes_involved_in_DNA_damage_repair
Caption: in the variant-located gene. With expression data from 53 genotyped human tissue types of 10,6**8**  S8. Core promoter variation in DNA damage repair genes

Paper: PMC7706239 (part 5 of 6)
